Paper: PMC12147258
Source: Rummagene, which extracts columns of genes from supplementary tables. Genes are given as human symbols even where the study used another organism, and not in the table's order.

Column: 11689_2025_Article_9614.nxml-Table_3-Primary_neurotransmitter
Genes (32): DLL1, GABBR2, GABRA2, GABRA3, GABRA4, GABRA5, GABRA6, GABRB2, GABRB3, GABRG2, GABRG3, GABRR2, GABRR3, GRIA2, GRIA3, GRIA4, GRIK2, GRIK3, GRIK4, GRIK5, GRIN2A, GRIN2B, GRIN2C, GRIN2D, GRIN3A, GRIN3B, GRM3, GRM5, GRM6, GRM7, GRM8, RHOD

Column: 11689_2025_Article_9614.nxml-Table_3-Receptor_type
Genes (11): GABRB1, GABRD, GABRE, GABRG1, GABRP, GABRQ, GABRR1, GRIK1, GRIN1, GRM2, GRM4
